Paper: PMC6430067
Source: Rummagene, which extracts columns of genes from supplementary tables. Genes are given as human symbols even where the study used another organism, and not in the table's order.

Column: jpr-12-1003.nxml--Gene_symbol
Caption: respective housekeepers, product sizes, and PrimerBank IDs for target gene products are listed in **Table 1**  Primers used for relative qPCR analysisAIF1CD68CD11bTLR2IL1-bc-FOSGRIN2CGRIA4GABRA3GRM4CSF3RTGM2GABRDHTR2C
Genes (11): CD68, TGM2, GABRA3, CSF3R, GABRD, GRIN2C, GRIA4, AIF1, TLR2, HTR2C, GRM4
